Paper: PMC10746608 (part 31 of 37)
Source: Rummagene, which extracts columns of genes from supplementary tables. Genes are given as human symbols even where the study used another organism, and not in the table's order.

Column: 427_2023_709_MOESM4_ESM.xlsx-NR3C1_targets_enrichment-Unnamed_47
Caption: goal, we first performed enrichment analyses on the lists of the known targets of **4**  Supplemental data file 4. GO analyses of TFs KLF4, MITF, NR3C1, and SOX2. (XLSX 2673 kb)
Genes (8): CXCL12, EPB41L2, FUCA1, MAPK3, MGST2, MYH11, PTK2B, RCC2

Column: 427_2023_709_MOESM4_ESM.xlsx-NR3C1_targets_enrichment-Unnamed_48
Caption: goal, we first performed enrichment analyses on the lists of the known targets of **4**  Supplemental data file 4. GO analyses of TFs KLF4, MITF, NR3C1, and SOX2. (XLSX 2673 kb)
Genes (8): FBLN1, FZD6, GNG7, MYH11, NCAM1, NFIB, NTNG1, ZBTB16

Column: 427_2023_709_MOESM4_ESM.xlsx-NR3C1_targets_enrichment-Unnamed_49
Caption: goal, we first performed enrichment analyses on the lists of the known targets of **4**  Supplemental data file 4. GO analyses of TFs KLF4, MITF, NR3C1, and SOX2. (XLSX 2673 kb)
Genes (8): EPB41L3, FN1, IFI44, LIMK1, P4HA2, PAK2, SLC1A4, SLIT3

Column: 427_2023_709_MOESM4_ESM.xlsx-NR3C1_targets_enrichment-Unnamed_50
Caption: goal, we first performed enrichment analyses on the lists of the known targets of **4**  Supplemental data file 4. GO analyses of TFs KLF4, MITF, NR3C1, and SOX2. (XLSX 2673 kb)
Genes (8): ID2, KCNMB3, MAPK3, NFATC2, NMBR, PAICS, PIK3R1, SLIT2

Column: 427_2023_709_MOESM4_ESM.xlsx-NR3C1_targets_enrichment-Unnamed_51
Caption: goal, we first performed enrichment analyses on the lists of the known targets of **4**  Supplemental data file 4. GO analyses of TFs KLF4, MITF, NR3C1, and SOX2. (XLSX 2673 kb)
Genes (8): DPP4, MSN, PTPN1, SLITRK6, SRGAP2, TGFBI, UCK2, ZWINT

Column: 427_2023_709_MOESM4_ESM.xlsx-NR3C1_targets_enrichment-Unnamed_52
Caption: goal, we first performed enrichment analyses on the lists of the known targets of **4**  Supplemental data file 4. GO analyses of TFs KLF4, MITF, NR3C1, and SOX2. (XLSX 2673 kb)
Genes (7): CBS, COL1A2, JAG1, KCNN2, NFASC, NUCB2, SCN3B

Column: 427_2023_709_MOESM4_ESM.xlsx-NR3C1_targets_enrichment-Unnamed_53
Caption: goal, we first performed enrichment analyses on the lists of the known targets of **4**  Supplemental data file 4. GO analyses of TFs KLF4, MITF, NR3C1, and SOX2. (XLSX 2673 kb)
Genes (7): BCL6, COL1A2, EPB41L2, KCNN3, LIMK1, NMS, PPARGC1A

Column: 427_2023_709_MOESM4_ESM.xlsx-NR3C1_targets_enrichment-Unnamed_54
Caption: goal, we first performed enrichment analyses on the lists of the known targets of **4**  Supplemental data file 4. GO analyses of TFs KLF4, MITF, NR3C1, and SOX2. (XLSX 2673 kb)
Genes (7): CXCL12, FN1, ID2, PDLIM5, PKIA, PMVK, SRGAP1

Column: 427_2023_709_MOESM4_ESM.xlsx-NR3C1_targets_enrichment-Unnamed_55
Caption: goal, we first performed enrichment analyses on the lists of the known targets of **4**  Supplemental data file 4. GO analyses of TFs KLF4, MITF, NR3C1, and SOX2. (XLSX 2673 kb)
Genes (7): AGO2, COL5A2, GRIA3, HAS2, ID2, NFATC2, PAK2

Column: 427_2023_709_MOESM4_ESM.xlsx-NR3C1_targets_enrichment-Unnamed_56
Caption: goal, we first performed enrichment analyses on the lists of the known targets of **4**  Supplemental data file 4. GO analyses of TFs KLF4, MITF, NR3C1, and SOX2. (XLSX 2673 kb)
Genes (7): AGO2, CDK1, E2F3, ID1, KCNJ2, SMARCA2, SPTBN1

Column: 427_2023_709_MOESM4_ESM.xlsx-NR3C1_targets_enrichment-Unnamed_57
Caption: goal, we first performed enrichment analyses on the lists of the known targets of **4**  Supplemental data file 4. GO analyses of TFs KLF4, MITF, NR3C1, and SOX2. (XLSX 2673 kb)
Genes (6): CDK1, CLASP1, MAPK3, NOX3, RAB11A, SLIT3

Column: 427_2023_709_MOESM4_ESM.xlsx-NR3C1_targets_enrichment-Unnamed_58
Caption: goal, we first performed enrichment analyses on the lists of the known targets of **4**  Supplemental data file 4. GO analyses of TFs KLF4, MITF, NR3C1, and SOX2. (XLSX 2673 kb)
Genes (6): GPM6B, ID3, KCNJ6, MAPK3, PDE3A, SRPK1

Column: 427_2023_709_MOESM4_ESM.xlsx-NR3C1_targets_enrichment-Unnamed_59
Caption: goal, we first performed enrichment analyses on the lists of the known targets of **4**  Supplemental data file 4. GO analyses of TFs KLF4, MITF, NR3C1, and SOX2. (XLSX 2673 kb)
Genes (6): CA12, CDK19, PEMT, SNAI2, SYT2, VEGFA

Column: 427_2023_709_MOESM4_ESM.xlsx-NR3C1_targets_enrichment-Unnamed_60
Caption: goal, we first performed enrichment analyses on the lists of the known targets of **4**  Supplemental data file 4. GO analyses of TFs KLF4, MITF, NR3C1, and SOX2. (XLSX 2673 kb)
Genes (6): GSTM3, ID3, LIMK1, NFKBIA, SYT1, TAB2

Column: 427_2023_709_MOESM4_ESM.xlsx-NR3C1_targets_enrichment-Unnamed_61
Caption: goal, we first performed enrichment analyses on the lists of the known targets of **4**  Supplemental data file 4. GO analyses of TFs KLF4, MITF, NR3C1, and SOX2. (XLSX 2673 kb)
Genes (6): CYB5A, DZIP1, KLRD1, MSN, P4HA2, PPFIBP2

Column: 427_2023_709_MOESM4_ESM.xlsx-NR3C1_targets_enrichment-Unnamed_62
Caption: goal, we first performed enrichment analyses on the lists of the known targets of **4**  Supplemental data file 4. GO analyses of TFs KLF4, MITF, NR3C1, and SOX2. (XLSX 2673 kb)
Genes (6): FERMT2, GNB4, JAG1, MNAT1, NR2F2, SPIRE1

Column: 427_2023_709_MOESM4_ESM.xlsx-NR3C1_targets_enrichment-Unnamed_63
Caption: goal, we first performed enrichment analyses on the lists of the known targets of **4**  Supplemental data file 4. GO analyses of TFs KLF4, MITF, NR3C1, and SOX2. (XLSX 2673 kb)
Genes (6): DENND4A, EIF3H, HCN1, LAT, NFASC, NOX1

Column: 427_2023_709_MOESM4_ESM.xlsx-NR3C1_targets_enrichment-Unnamed_64
Caption: goal, we first performed enrichment analyses on the lists of the known targets of **4**  Supplemental data file 4. GO analyses of TFs KLF4, MITF, NR3C1, and SOX2. (XLSX 2673 kb)
Genes (5): BCL2L1, COL1A2, CTNNB1, LHFPL6, RET

Column: 427_2023_709_MOESM4_ESM.xlsx-NR3C1_targets_enrichment-Unnamed_65
Caption: goal, we first performed enrichment analyses on the lists of the known targets of **4**  Supplemental data file 4. GO analyses of TFs KLF4, MITF, NR3C1, and SOX2. (XLSX 2673 kb)
Genes (5): ACKR3, COL5A2, FN1, NRP1, RERE

Column: 427_2023_709_MOESM4_ESM.xlsx-NR3C1_targets_enrichment-Unnamed_66
Caption: goal, we first performed enrichment analyses on the lists of the known targets of **4**  Supplemental data file 4. GO analyses of TFs KLF4, MITF, NR3C1, and SOX2. (XLSX 2673 kb)
Genes (5): ABTB3, CDK1, EIF3F, NRP2, SNAP25

Column: 427_2023_709_MOESM4_ESM.xlsx-NR3C1_targets_enrichment-Unnamed_67
Caption: goal, we first performed enrichment analyses on the lists of the known targets of **4**  Supplemental data file 4. GO analyses of TFs KLF4, MITF, NR3C1, and SOX2. (XLSX 2673 kb)
Genes (5): CDKN1A, CTNNB1, DOCK5, EIF4G2, NR2F2

Column: 427_2023_709_MOESM1_ESM.xlsx-Domestication-Gene_abbreviation
Caption: fox, horse, rabbit, and sheep (Womack 2005; Trut et al. 2009b; Albert et al. 20**1**)  Supplemental data file 1. Candidate genes for mammal domestication (XLSX 160 kb)
Genes (741): ABAT, ABCA10, ABCA5, ABCB10, ABCG1, ABCG2, ABHD1, ACAD8, ACMSD, ACOT11, ACOT13, ACOT8, ACOX2, ACOX3, ACSF3, ACSM5, ACSS2, ACTA1, ADAM2, ADAMDEC1, ADAMTS13, ADAMTSL3, ADGRD1, ADRB2, AHCY, AHCYL2, AIRIM, AK1, AKAP1, ALDH16A1, ALDH18A1, ALDH1L2, ALK, AMACR, AMBRA1, ANK1, ANKDD1A, ANKRD2, ANKRD49, ANKRD50, ANKS4B, APEH, APOBEC4, ARB2A, ARHGAP26, ARID1B, ARID3B, ARL6IP1, ARL9, ART3, ASAP1, ASB11, ASIP, ASTN1, ASTN2, ATL1, ATXN7L1, B3GLCT, BAG5, BARD1, BAZ1B, BCAP31, BICDL2, BKGD, BMP15, BMPR1B, BPI, BRAF, BRCA1, BTAF1, C17orf67, C22orf31, C3orf62, C4orf33, C5orf15, C8B, CACNA1C, CACNA1D, CADM2, CAGE1, CALCB, CARD19, CASP7, CAST, CATIP, CAV1, CAV2, CAVIN4, CBX2, CBY2, CCDC38, CCDC70, CCDC82, CCNJ, CCNT2, CD27, CD36, CD48, CD93, CDH1, CDH6, CDK5RAP1, CDKL3, CDRT4, CELA1, CENPE, CENPM, CEP68, CEP97, CERS3, CETN3, CHD7, CHMP4B, CIB4, CKB, CKM, CLDN17, CLEC5A, CLK3, CNGA2, CNTN6, COA5, COA8, COBL, COG6, COIL, COL11A1, COL14A1, COL22A1, COL6A3, COL9A3, COMMD1, COQ10B, COX4I1, COX4I2, CPEB3, CRH, CROCC, CRTC3, CRYM, CSPP1, CTTN, CUL1, CUX2, CXCL10, CYB5R1, CYFIP1, CYP1A1, CYP1A2, CYP26A1, CYP26C1, CYP27B1, DACT1, DAPK1, DBI, DCC, DCST1, DDC, DEFB103B, DEFB119, DEUP1, DGAT1, DHDH, DIPK1A, DLGAP1, DLL3, DMRT3, DNAAF8, DNAH3, DNAH9, DNAJA1, DNAJB9, DNTTIP2, DOCK2, DPEP3, DSCAM, DTD1, DUSP19, ECHDC1, ECRG4, EDC3, EDN3, EDNRB, EEA1, EHBP1L1, EIF2S2, ELF2, EMC2, ENKUR, ENTPD1, ENTPD7, EPHB4, EPS15, ERBB4, ETNPPL, ETV4, EVC2, EYA1, F9, FABP5, FAF1, FAM107B, FAM114A2, FAM131B, FANCA, FANCB, FAT4, FBN3, FBXL22, FBXO10, FBXO28, FBXO31, FBXW10, FBXW10B, FBXW11, FCHSD2, FCMR, FCRL4, FER, FGA, FGD6, FGF13, FGF18, FGF4, FGF5, FGF8, FGFBP3, FHL1, FLACC1, FMO3, FN3K, FOXD3, FOXI1, FOXJ3, FRMD6, FRMD7, FRMPD1, FSTL4, GABRA5, GAK, GALR1, GAPDHS, GCNT7, GDNF, GEMIN7, GGT6, GGT7, GLRA1, GNAT3, GNG10, GNG4, GNPTAB, GOLGA1, GP2, GPATCH8, GPR139, GPR15, GPR174, GPRASP2, GPRC5A, GPRC5B, GPRIN2, GRHL3, GRIA1, GRIA2, GRID1, GRIK2, GRIK3, HADH, HAS2, HEATR5B, HECA, HEPACAM2, HEPH, HERC2, HIPK2, HMGA2, HMMR, HOPX, HPS5, HS3ST4, HS6ST2, HSD3B7, HSPA13, HSPD1, HSPE1, HTR4, IFT80, IFT81, IGF1, IGF2, IGHMBP2, IGSF1, IGSF3, IGSF9B, IKZF1, IMMP2L, INHBC, INPP4B, INPP5J, IPO4, IQCB1, ISG15, ITGA2B, ITGA9, ITGBL1, ITPR3, JAM3, JHY, JMJD1C, JPH3, JRKL, KATNIP, KCNK10, KDM3A, KDM6B, KDR, KIAA1549, KIF1C, KIF22, KIF27, KIRREL2, KIT, KITLG, KLF4, KLHDC4, KRIT1, KRT71, KYNU, LAMC2, LAMC3, LAP3, LATS2, LCAT, LCLAT1, LDAF1, LHFPL3, LIAS, LILRA6, LIMD1, LIN28B, LINGO2, LMF1, LRIG3, LRP1B, LRRC32, LRRC36, LRRN3, LSM3, LTF, LYST, MAFK, MAGOH, MAOA, MAOB, MAP3K1, MAP3K19, MAP3K4, MAP7D2, MAP7D3, MAPK10, MARCHF10, MARCHF7, MARK2, MARK3, MARVELD3, MATN2, MBD2, MBP, MC1R, MC2R, MC4R, MCF2, MCHR2, MED23, MERTK, METAP2, METTL22, METTL8, MFAP3, MGAM, MICOS10, MIER3, MIF4GD, MIIP, MITF, MKKS, MMP16, MOB4, MORC1, MPV17L, MRPL11, MRPL52, MSI2, MSRB3, MSTN, MT1F, MT2A, MTIF2, MTRF1, MVK, MYBPC1, MYLK3, MYO15A, MYO9A, MYOF, NAPRT, NCAPD3, NCAPG, NCOA6, NDUFB1, NECTIN3, NEK1, NEK4, NFAM1, NFKBIZ, NID2, NINJ1, NIPA2, NIPBL, NKAIN2, NOCT, NOL4, NOLC1, NOSTRIN, NOTCH2, NPAS3, NPFFR2, NPTX1, NR2F2, NR3C1, NR3C2, NRF1, NRG2, NRG4, NRXN1, NT5DC2, NTAN1, NTM, NUDT15, NUMB, NUP133, NUP54, NXPE3, OLIG1, OMA1, OPCML, OPTC, OR10K1, OR13C8, OR2B11, OR4D6, OR51A7, OR9A4, OTOF, P3H2, PAFAH2, PARP12, PARVG, PAX2, PAX3, PCDH18, PCDHA1, PCDHB4, PCSK5, PDE4D, PDE4DIP, PDE5A, PDE7B, PDILT, PDRG1, PDXDC1, PEX7, PHF2, PHF20, PHLDB3, PIK3C3, PITRM1, PJA2, PKD1L1, PLA2G2E, PLA2G3, PLAC1, PLAC8L1, PLAG1, PLCE1, PLEKHH1, PLEKHM3, PLIN3, PLPP1, PLPP5, PLXNA4, PMEL, PML, POLI, POLR1E, POMC, POP1, PPARD, PPFIBP1, PPM1D, PPP1R13B, PPP2CA, PRICKLE4, PRKAG1, PRKAG3, PRKCZ, PRKG2, PRMT3, PROM1, PRR11, PRSS2, PRSS3, PRX, PSMB7, PSPH, PSTK, PTPN4, PTPRR, PTPRS, PUSL1, RAB3GAP1, RABGAP1L, RABL3, RALGAPA2, RALY, RANBP17, RAPH1, RASGEF1B, RBM11, RBP5, RCSD1, REC114, REEP1, RELL1, RELT, RET, RFTN2, RHBDD1, RHPN1, RIMKLA, RNASE6, RNF103, RNF144B, RNPC3, ROBO1, RPL3, RPL31, RRN3, RSL1D1, RSPO2, RTP3, RUBCN, RXFP2, RYR1, S100A12, SAE1, SCARB2, SCN9A, SCP2D1, SCPEP1, SCRIB, SDAD1, SDHAF3, SDK2, SEC24A, SEC63, SEMA3D, SEMA6A, SENP5, SENP7, SEPTIN10, SERINC3, SETBP1, SETD9, SETMAR, SF3B1, SGCD, SH2D5, SH3GL2, SHC4, SIAE, SKA2, SKI, SKP1, SLC22A13, SLC22A15, SLC25A38, SLC35D1, SLC35F5, SLC39A7, SLC39A8, SLC41A2, SLC43A1, SLC46A1, SLC5A1, SLC5A4, SLC67A1, SLC6A1, SLC6A17, SLC9A6, SLCO1A2, SMAD2, SMC4, SMG1, SMG6, SMIM23, SMO, SMYD2, SNAP29, SNCG, SNRPD1, SOCS4, SOX10, SOX2, SOX6, SOX9, SPATA19, SPATA21, SPATA7, SPHKAP, SPINT1, SPMAP2L, SPMIP7, SPTAN1, SPTBN5, SREBF1, SRP72, SRRM2, STAB1, STARD5, STARD6, STC2, STK10, STK11IP, STKLD1, STRIP2, STS, STX7, STXBP6, SUN3, SURF2, SUSD3, SYNJ2, SYNM, SYTL1, TAOK1, TAS2R1, TAS2R16, TAS2R3, TAS2R38, TBC1D9, TBXAS1, TCOF1, TCTN1, TCTN3, TEKT3, TEX14, TF, TFCP2L1, TH, THBS2, THUMPD1, THYN1, TLX3, TMEM114, TMEM132D, TMEM182, TMEM242, TMEM59L, TMEM71, TNFRSF9, TNKS2, TOE1, TOGARAM2, TP53BP1, TPH1, TRA2B, TRAPPC8, TRDN, TRIM16, TRIM59, TRIO, TRMT10B, TRMT61A, TRPM1, TRPV6, TSTD2, TTC21B, TTC39A, TUBGCP5, TVP23B, TVP23C, TXN2, TXNRD2, TYK2, TYRP1, UBE2B, UBXN10, ULBP3, UMOD, UNC93A, URB2, USP45, UVRAG, VDAC1, VEZT, VPS26B, VRK1, VWC2, VWDE, WASF3, WDR17, WDR62, WDR90, WFDC8, WIPF2, WIPF3, WNK2, WWC1, XCR1, XPC, XPO6, YWHAH, ZC3H3, ZFAT, ZFYVE19, ZMYND10, ZNF236, ZNF286A, ZNF436, ZNF492, ZNF516, ZNF521, ZNF555, ZNF622, ZNF679, ZNF780B, ZP2, ZPBP, ZZEF1

Column: 427_2023_709_MOESM3_ESM.xlsx-ChEA_analysis-Genes
Caption: with domestication (adjusted p value < 0.01) (Table 1, right column) (Supplemental Data File **3**)  Supplemental data file 3. GO analyses of TFs regulating genes selected in domesticated mammals. (XLSX 305 kb)
Genes (136): ABAT, ABCB10, ACAD8, ACOT8, ACSS2, ACTA1, ADAMDEC1, AHCY, AHCYL2, ALK, ARL6IP1, ARL9, BARD1, BCAP31, BTAF1, CALCB, CASP7, CAST, CCDC38, CCNJ, CCNT2, CDKL3, CDRT4, CEP68, CETN3, CHD7, COBL, CPEB3, CRTC3, CYFIP1, CYP27B1, DCC, DDC, DNAH3, ELF2, ENTPD1, ENTPD7, EVC2, FAF1, FBN3, FBXO28, FBXW10, FGA, FHL1, FN3K, FOXD3, FRMD6, FRMPD1, GABRA5, GAK, GPR174, GPRC5A, GRIA1, GRIA2, GRIK2, GRIK3, HEPACAM2, HSD3B7, IGSF3, INPP4B, ITGA9, ITPR3, JMJD1C, KDM3A, KDM6B, KITLG, KLHDC4, KRT71, LAMC2, LAMC3, LATS2, LILRA6, LIN28B, LINGO2, LRRC36, MAP3K1, MGAM, MKKS, MRPL52, MYOF, NID2, NINJ1, NOLC1, NOTCH2, NPFFR2, PARVG, PAX3, PDE4D, PDXDC1, PHF2, PHF20, PLAG1, POP1, PPP1R13B, PSMB7, PTPRR, PTPRS, RALY, REEP1, RET, RFTN2, RNF144B, RPL3, RPL31, RRN3, RTP3, RYR1, SCARB2, SCPEP1, SEMA6A, SENP5, SHC4, SLC25A38, SLC35F5, SLC46A1, SMAD2, SMG1, SMG6, SMO, SOX2, SREBF1, SRRM2, SYNM, TF, TMEM132D, TOE1, TRIO, UVRAG, VEZT, WDR17, WFDC8, WIPF2, WIPF3, WWC1, XCR1, ZNF516

Column: 427_2023_709_MOESM3_ESM.xlsx-ChEA_analysis-Unnamed_3
Genes (175): ABAT, ABCA5, ACAD8, ACOT8, ACSS2, ADAMDEC1, AHCY, AHCYL2, ALK, ANKDD1A, ANKRD49, ARL6IP1, ARL9, ATL1, BARD1, BMPR1B, BRCA1, CALCB, CASP7, CCNJ, CCNT2, CDH1, CDKL3, CDRT4, CENPE, CENPM, CETN3, CHD7, CIB4, CKM, COG6, COL11A1, COL14A1, COX4I1, COX4I2, CRTC3, CYFIP1, CYP26A1, CYP27B1, DAPK1, DBI, DCC, DDC, DGAT1, DNAH9, DSCAM, EIF2S2, ENTPD1, EPS15, EYA1, FAF1, FAM107B, FAM114A2, FBN3, FBXO28, FBXW11, FCHSD2, FGA, FOXD3, FRMD6, FRMD7, FRMPD1, GLRA1, GNG4, GOLGA1, GPR139, GRIA1, GRIA2, GRIK2, GRIK3, HEPACAM2, HERC2, HMMR, HSD3B7, HTR4, IFT80, IGF2, IGSF3, IKZF1, ISG15, ITGA2B, JMJD1C, JRKL, KDM3A, KDM6B, KLHDC4, KRT71, LAMC3, LILRA6, LRIG3, LRRC32, MAOA, MAPK10, MGAM, MKKS, MPV17L, MRPL52, MSTN, MT2A, MVK, NCAPG, NCOA6, NOLC1, NOTCH2, NPFFR2, NRXN1, PCDH18, PCSK5, PDXDC1, PHF2, PHF20, PITRM1, PKD1L1, PLXNA4, PML, POP1, PPFIBP1, PPP1R13B, PRKAG1, PTPRR, PTPRS, RABGAP1L, RABL3, RET, RFTN2, RNF103, RPL3, RPL31, RRN3, RTP3, RYR1, SCARB2, SEC24A, SEMA3D, SEMA6A, SF3B1, SGCD, SHC4, SLC35D1, SLC35F5, SLC41A2, SLC46A1, SLC5A1, SLC6A1, SMG1, SMO, SPHKAP, SPTBN5, SREBF1, SRRM2, STARD6, STC2, STK11IP, SYNM, TFCP2L1, TH, TMEM132D, TMEM182, TNFRSF9, TPH1, TRIM16, TRIO, TRPM1, UBE2B, UVRAG, VDAC1, VEZT, WFDC8, WIPF2, WNK2, WWC1, XCR1, ZC3H3, ZFYVE19, ZNF492

Column: 427_2023_709_MOESM3_ESM.xlsx-ChEA_analysis-Unnamed_4
Genes (193): ABAT, ABCA5, ABHD1, ACOT8, ACSS2, ADAMDEC1, AHCY, AHCYL2, AK1, ALDH1L2, ALK, AMACR, ANKDD1A, ANKRD49, APEH, ARHGAP26, ARL6IP1, ASAP1, ASTN2, ATL1, BCAP31, BPI, BRCA1, CACNA1C, CACNA1D, CALCB, CASP7, CAST, CAV1, CAV2, CBX2, CCNJ, CCNT2, CD36, CD93, CDH6, CDK5RAP1, CETN3, CHD7, CKB, COG6, COL11A1, COL14A1, COL22A1, COL9A3, COX4I1, COX4I2, CROCC, CRTC3, CUL1, CYFIP1, CYP26C1, DAPK1, DBI, DDC, DGAT1, DNTTIP2, DPEP3, DSCAM, EEA1, ELF2, ENTPD1, EYA1, FAF1, FAM107B, FAM114A2, FBXO28, FBXW10, FBXW11, FGA, FGD6, FHL1, FOXD3, FOXI1, FRMPD1, GABRA5, GALR1, GNG4, GRHL3, GRIA2, GRIK2, GRIK3, HS6ST2, HSPD1, HTR4, IGSF3, IKZF1, IMMP2L, IPO4, IQCB1, ITGA2B, ITPR3, JMJD1C, KDM3A, KDR, KLF4, KLHDC4, KYNU, LAMC2, LAMC3, LRRC32, LRRN3, MAGOH, MAOA, MARK2, MC4R, MCF2, MIER3, MKKS, MMP16, MPV17L, MSI2, MSTN, MT2A, MVK, NEK4, NOLC1, NPFFR2, NR2F2, NR3C1, NRF1, NRXN1, NTM, NUP133, PCSK5, PDE4D, PDE4DIP, PDXDC1, PHF2, PHF20, PKD1L1, PLA2G2E, PLA2G3, PLAG1, PLXNA4, POP1, PPARD, PPP1R13B, PRKAG1, PRMT3, PROM1, PTPRR, PTPRS, RABGAP1L, RABL3, RALY, RANBP17, RAPH1, RCSD1, RPL3, RPL31, RRN3, RTP3, RYR1, SCARB2, SCRIB, SDAD1, SDK2, SEMA3D, SEMA6A, SETD9, SLC35F5, SLC41A2, SLC43A1, SLC46A1, SMG1, SNCG, SPTAN1, SREBF1, SYNM, SYTL1, TBC1D9, THBS2, THUMPD1, THYN1, TMEM182, TMEM59L, TRIO, TRPV6, TXNRD2, TYRP1, UVRAG, VEZT, WFDC8, WIPF2, WIPF3, WWC1, XPC, XPO6, ZC3H3, ZNF492, ZNF516, ZP2

Column: 427_2023_709_MOESM3_ESM.xlsx-ChEA_analysis-Unnamed_5
Genes (211): ABAT, ABCG2, ACSM5, ACSS2, ADAMDEC1, AHCY, AHCYL2, AK1, ALDH18A1, ALDH1L2, AMBRA1, APEH, APOBEC4, ARID3B, ARL6IP1, ASAP1, ASIP, ATL1, B3GLCT, BAZ1B, BRCA1, BTAF1, C8B, CACNA1D, CALCB, CASP7, CAV2, CBX2, CCNJ, CCNT2, CD36, CDK5RAP1, CDRT4, CETN3, CHD7, CHMP4B, CIB4, CNTN6, COG6, COL11A1, COL14A1, COL22A1, COX4I1, COX4I2, CRTC3, CRYM, CUL1, DAPK1, DBI, DCC, DGAT1, DLGAP1, DLL3, DNAH9, DSCAM, DUSP19, EDC3, EEA1, EYA1, FAF1, FAM107B, FAM114A2, FBN3, FBXO28, FBXW10, FBXW11, FGF4, FHL1, FOXD3, FOXI1, FRMPD1, GALR1, GGT6, GNAT3, GOLGA1, GPATCH8, GRHL3, GRIA2, GRIK2, GRIK3, HEPACAM2, HMMR, HS6ST2, IFT80, IGF1, IGF2, IGHMBP2, IGSF3, IKZF1, IMMP2L, IPO4, ITGA2B, ITPR3, JMJD1C, JRKL, KDM3A, KLF4, KLHDC4, KYNU, LAMC2, LAMC3, LCLAT1, LHFPL3, LIAS, LIMD1, LRRC32, LYST, MAFK, MAOA, MAOB, MAP3K1, MBD2, MIIP, MPV17L, MSI2, MSTN, MT1F, MT2A, MTIF2, MYO15A, NCAPG, NCOA6, NDUFB1, NEK4, NFAM1, NINJ1, NIPBL, NOCT, NOL4, NOLC1, NPFFR2, NR3C1, NR3C2, NRXN1, NT5DC2, NTM, NUP133, OMA1, PAX3, PCSK5, PDE4D, PDE4DIP, PDXDC1, PHF2, PHF20, PLA2G3, PLAG1, POLI, POP1, PPM1D, PPP1R13B, PRKAG1, PTPRR, PTPRS, RAB3GAP1, RALGAPA2, RANBP17, RAPH1, RCSD1, RNPC3, RPL3, RPL31, RRN3, RTP3, SCRIB, SEC24A, SEMA6A, SKA2, SLC35D1, SLC35F5, SLC41A2, SLC43A1, SLC46A1, SLC5A1, SLC67A1, SMC4, SMG1, SMG6, SMO, SOX2, SOX6, SPHKAP, STK11IP, SURF2, SYNJ2, SYNM, TFCP2L1, THBS2, THYN1, TMEM182, TMEM59L, TNFRSF9, TPH1, TRIM59, TRIO, TXN2, TYRP1, UMOD, UVRAG, VEZT, VPS26B, VRK1, WIPF2, WIPF3, WWC1, XCR1, XPC, ZC3H3, ZFAT, ZNF436, ZNF492

Column: 427_2023_709_MOESM3_ESM.xlsx-ChEA_analysis-Unnamed_6
Genes (197): ABAT, ACOT11, ACSM5, ACSS2, ADAMTSL3, AHCY, AHCYL2, AK1, AKAP1, ALDH18A1, ALDH1L2, AMBRA1, ANK1, APEH, ARL6IP1, ASAP1, ASB11, BRCA1, CACNA1C, CACNA1D, CADM2, CASP7, CAV1, CAV2, CBX2, CCDC70, CCNJ, CCNT2, CD27, CDH6, CETN3, CHD7, CIB4, CLK3, COBL, COG6, COIL, COL14A1, COL22A1, COX4I1, COX4I2, CRH, CROCC, CRTC3, CRYM, CUL1, DACT1, DBI, DDC, DNAH9, DNTTIP2, DUSP19, EDC3, EEA1, EYA1, FAF1, FAM107B, FAM114A2, FAT4, FBXO28, FBXW11, FGF4, FGF5, FGF8, FHL1, FOXI1, FRMPD1, FSTL4, GOLGA1, GPATCH8, GRHL3, GRID1, GRIK2, GRIK3, HEPACAM2, HMGA2, HMMR, HS6ST2, HSPA13, HTR4, IGF2, IGHMBP2, IGSF3, IKZF1, IPO4, ITGA2B, ITPR3, JMJD1C, JPH3, JRKL, KDM3A, KIAA1549, KIF27, KIT, KYNU, LAMC2, LAMC3, LCAT, LCLAT1, LHFPL3, LIAS, LIMD1, LRRC32, LRRN3, LTF, MAOA, MAP3K1, MARK3, MKKS, MPV17L, MSI2, MSTN, MTIF2, MYLK3, NCAPG, NFKBIZ, NID2, NOLC1, NOSTRIN, NPAS3, NR2F2, NR3C1, NR3C2, NRF1, NTAN1, NTM, OMA1, PCDH18, PCSK5, PDE4D, PDE4DIP, PDXDC1, PHF20, PLAG1, PLCE1, POP1, PPM1D, PPP1R13B, PRKAG1, PRKAG3, PRX, PTPRR, PTPRS, RABGAP1L, RABL3, RAPH1, RCSD1, RHBDD1, RNPC3, RPL31, RTP3, SCPEP1, SEMA3D, SEMA6A, SLC35D1, SLC35F5, SLC41A2, SLC43A1, SLC46A1, SLC5A1, SLC6A1, SLC9A6, SMC4, SOX2, SOX9, SPATA7, SPTAN1, STC2, STX7, SYNM, SYTL1, TBXAS1, TEX14, TFCP2L1, THBS2, THUMPD1, THYN1, TMEM182, TMEM59L, TRIM59, TRIO, TXN2, TYK2, TYRP1, UBE2B, VDAC1, VPS26B, VRK1, WDR62, WDR90, WIPF2, WIPF3, WWC1, XPC, XPO6, YWHAH, ZC3H3

Column: 427_2023_709_MOESM3_ESM.xlsx-ChEA_analysis-Unnamed_7
Genes (214): ABAT, ABHD1, ACMSD, ACOT11, ACSM5, ADRB2, AK1, AKAP1, ALDH1L2, AMBRA1, APEH, ARID1B, ARID3B, ARL6IP1, ASAP1, ASB11, ATL1, ATXN7L1, BAZ1B, BRCA1, BTAF1, C8B, CACNA1C, CACNA1D, CASP7, CAV1, CAV2, CCNJ, CCNT2, CDH1, CDH6, CDK5RAP1, CETN3, CHD7, CIB4, COBL, COIL, COL11A1, COL14A1, COMMD1, COQ10B, COX4I1, COX4I2, CRH, CRTC3, CUL1, CYP27B1, DBI, DCC, DCST1, DDC, DHDH, DNAJB9, DNTTIP2, DUSP19, EDNRB, EEA1, EPS15, EYA1, FAF1, FAM107B, FAM114A2, FBXO28, FGF18, FGF4, FGF5, FGF8, FOXI1, FRMPD1, FSTL4, GABRA5, GNAT3, GP2, GPATCH8, GPR174, GRIK2, GRIK3, HEPACAM2, HMGA2, HMMR, HS6ST2, HSPA13, HTR4, IFT80, IGHMBP2, IGSF3, IKZF1, IPO4, ITGA2B, ITGA9, ITPR3, JMJD1C, JPH3, JRKL, KCNK10, KIF22, KIT, KLF4, KYNU, LAMC2, LAMC3, LCAT, LIAS, LIMD1, LMF1, LRP1B, LRRC32, LSM3, LYST, MBD2, MC4R, MCF2, MERTK, METTL8, MFAP3, MITF, MPV17L, MSI2, MT2A, MTRF1, MYLK3, MYOF, NDUFB1, NID2, NOL4, NOLC1, NPAS3, NR2F2, NR3C1, NR3C2, NRF1, NRXN1, NTM, NUP133, OMA1, PAFAH2, PAX3, PCDH18, PCSK5, PDE4D, PDRG1, PHF20, PIK3C3, PKD1L1, PLXNA4, POP1, PPM1D, PPP1R13B, PPP2CA, PRKAG1, PRKAG3, PRKG2, PRX, PTPRS, RANBP17, RAPH1, RCSD1, RELT, RHBDD1, RNPC3, ROBO1, RPL31, RTP3, RXFP2, SCPEP1, SDK2, SEC24A, SENP7, SETD9, SLC35D1, SLC35F5, SLC39A7, SLC43A1, SLC5A1, SLC6A1, SMC4, SMG6, SNRPD1, SOX2, SOX9, SPATA21, STAB1, STC2, STK10, STK11IP, STS, STX7, SYTL1, TEX14, TFCP2L1, THBS2, THUMPD1, THYN1, TMEM182, TMEM59L, TMEM71, TRIO, TVP23B, TXN2, TXNRD2, TYK2, TYRP1, UBE2B, UNC93A, VRK1, WDR90, WIPF2, WIPF3, WWC1, XPC, ZC3H3, ZMYND10, ZNF436, ZNF492

Column: 427_2023_709_MOESM3_ESM.xlsx-ChEA_analysis-Unnamed_8
Genes (212): ABAT, ACOX3, ACSM5, ADAMTSL3, ADRB2, AK1, AKAP1, ALDH1L2, AMBRA1, APEH, ARID3B, ARL6IP1, ART3, ASAP1, ASB11, ATL1, ATXN7L1, BRCA1, C8B, CACNA1C, CACNA1D, CASP7, CAV1, CAV2, CCNJ, CCNT2, CDH6, CDK5RAP1, CETN3, CHD7, CIB4, COIL, COL14A1, COX4I1, COX4I2, CRTC3, CSPP1, CYP1A1, CYP27B1, DACT1, DBI, DCST1, DLL3, DNAH9, DUSP19, ECHDC1, EDC3, EDNRB, EEA1, ETV4, FAF1, FAM107B, FANCA, FBXL22, FBXO28, FGD6, FGF4, FGF5, FGF8, FGFBP3, FHL1, FOXI1, FOXJ3, FRMPD1, FSTL4, GALR1, GNAT3, GNPTAB, GPATCH8, GRHL3, GRIK2, GRIK3, HEPACAM2, HERC2, HIPK2, HMGA2, HMMR, HPS5, HS6ST2, HSPA13, HSPD1, HSPE1, HTR4, IGHMBP2, IGSF1, IGSF3, IKZF1, IPO4, ISG15, ITGA2B, ITPR3, JMJD1C, JPH3, JRKL, KDM3A, KIAA1549, KIF22, KIT, KYNU, LAMC2, LAMC3, LCLAT1, LIMD1, LMF1, LRIG3, LRRC32, LYST, MAFK, MBP, MCF2, METAP2, MITF, MPV17L, MRPL11, MSI2, MT2A, MTRF1, MYLK3, NCAPG, NEK1, NID2, NIPBL, NOCT, NOL4, NOLC1, NPAS3, NR3C1, NR3C2, NRF1, NRXN1, NTAN1, NTM, NUDT15, OMA1, OTOF, PAFAH2, PCSK5, PDE4DIP, PJA2, PLCE1, PLXNA4, POP1, PPM1D, PRKAG1, PRKAG3, PRKCZ, PTPRS, RAPH1, RASGEF1B, RCSD1, RHBDD1, RNASE6, ROBO1, RPL31, RXFP2, SCPEP1, SCRIB, SDAD1, SENP5, SENP7, SETD9, SKA2, SLC22A15, SLC35F5, SLC39A8, SLC41A2, SLC43A1, SLC5A1, SLC5A4, SLC67A1, SLC6A1, SMC4, SMG6, SNCG, SNRPD1, SOX10, SOX2, SOX6, SOX9, SPATA7, SREBF1, STK10, STX7, SUSD3, SYNJ2, TBC1D9, TEKT3, TEX14, TFCP2L1, THBS2, THUMPD1, THYN1, TMEM182, TMEM71, TNKS2, TRAPPC8, TRIM59, TRIO, TSTD2, TVP23C, TXN2, UBE2B, URB2, VPS26B, WDR62, WDR90, WIPF2, WIPF3, WWC1, XPC, ZC3H3, ZNF492

Column: 427_2023_709_MOESM3_ESM.xlsx-ChEA_analysis-Unnamed_9
Genes (228): ABAT, ACSF3, ACSM5, ADAMTS13, ADAMTSL3, ADRB2, AK1, AKAP1, ALDH1L2, AMBRA1, ANK1, ANKRD2, APEH, ARID1B, ARID3B, ARL6IP1, ASAP1, ASIP, ATXN7L1, BMP15, BRCA1, C8B, CACNA1C, CACNA1D, CASP7, CAST, CD36, CDH1, CDH6, CDK5RAP1, CETN3, CHD7, CIB4, COBL, COIL, COL11A1, COL14A1, COQ10B, COX4I1, COX4I2, CRTC3, CSPP1, CUL1, CYB5R1, DBI, DGAT1, DLL3, DMRT3, DNTTIP2, DUSP19, EDC3, EDNRB, EEA1, EIF2S2, EPHB4, EPS15, FAF1, FAM107B, FAT4, FBXL22, FBXO28, FBXO31, FGD6, FGF4, FGF5, FGF8, FOXI1, FRMD6, FSTL4, GAK, GLRA1, GNAT3, GNG10, GNPTAB, GOLGA1, GPATCH8, GPR139, GRIK2, GRIK3, HAS2, HEPACAM2, HERC2, HMGA2, HMMR, HPS5, HS3ST4, HS6ST2, HSPA13, HSPE1, HTR4, IGF1, IGHMBP2, IGSF1, IKZF1, IMMP2L, IPO4, ITGA2B, JMJD1C, JPH3, JRKL, KCNK10, KDR, KIAA1549, KLF4, KYNU, LAMC2, LCAT, LCLAT1, LIAS, LIMD1, LRRC32, LSM3, LYST, MAGOH, MBD2, MBP, MC2R, MPV17L, MRPL11, MSI2, MT2A, MTIF2, MTRF1, MYLK3, NDUFB1, NID2, NIPBL, NKAIN2, NOL4, NOLC1, NPAS3, NR2F2, NR3C1, NR3C2, NRF1, OMA1, PAX3, PCDH18, PCDHA1, PCSK5, PDE4D, PDE4DIP, PDRG1, PEX7, PHF20, PIK3C3, PITRM1, PLAC1, PLCE1, POP1, PPFIBP1, PPM1D, PRKAG1, PRKAG3, PRKCZ, PRKG2, PRMT3, PRX, PSTK, RALY, RANBP17, RAPH1, RASGEF1B, RCSD1, RHBDD1, RNPC3, ROBO1, RPL31, RTP3, RXFP2, SCN9A, SCPEP1, SEMA3D, SEMA6A, SENP5, SENP7, SH3GL2, SKA2, SKI, SLC22A13, SLC22A15, SLC35F5, SLC39A7, SLC39A8, SLC43A1, SLC5A4, SLC67A1, SLC6A1, SMC4, SMG6, SNAP29, SNRPD1, SOX2, SOX6, SOX9, STAB1, STC2, STK10, STS, TBC1D9, TCOF1, TEKT3, TEX14, TFCP2L1, THBS2, THUMPD1, THYN1, TMEM182, TMEM71, TNKS2, TP53BP1, TRA2B, TRIO, TRPM1, TTC21B, TUBGCP5, TXN2, TYRP1, VPS26B, VRK1, WDR62, WDR90, WIPF2, WIPF3, WWC1, XPO6, ZNF521, ZZEF1

Column: 427_2023_709_MOESM3_ESM.xlsx-ChEA_analysis-Unnamed_10
Genes (230): ABAT, ABCG1, ACMSD, ADAMTSL3, ADRB2, AK1, AKAP1, ALDH1L2, AMBRA1, ANK1, ANKRD2, ANKS4B, APEH, ARHGAP26, ARID1B, ARL6IP1, ART3, ASAP1, ASB11, ATXN7L1, B3GLCT, BARD1, BAZ1B, BRAF, BRCA1, C8B, CACNA1D, CASP7, CCDC70, CD36, CDH1, CDH6, CDK5RAP1, CENPE, CEP68, CEP97, CETN3, CHD7, CIB4, CLEC5A, COBL, COIL, COL11A1, COX4I1, COX4I2, CSPP1, CUL1, CYB5R1, CYP26A1, CYP27B1, DAPK1, DBI, DCST1, DLL3, DNTTIP2, DUSP19, EDC3, EDNRB, EEA1, ENKUR, EPHB4, FAF1, FAM107B, FBXL22, FBXO28, FBXW10, FGD6, FGF4, FGF5, FGF8, FGFBP3, FOXI1, FRMD6, FSTL4, GAPDHS, GNAT3, GNG10, GNPTAB, GOLGA1, GPATCH8, GPR139, GPRC5A, GRHL3, GRIK2, GRIK3, HEPACAM2, HERC2, HIPK2, HMGA2, HMMR, HS6ST2, HSPD1, HSPE1, HTR4, IGF1, IGHMBP2, IKZF1, IMMP2L, INPP4B, IPO4, ITGA2B, ITPR3, JMJD1C, JPH3, JRKL, KDM6B, KDR, KIAA1549, KIF22, KLF4, KRIT1, KYNU, LAMC2, LAMC3, LCLAT1, LIMD1, LRRC32, LSM3, LYST, MAGOH, MAP3K4, MARK2, MC4R, METTL8, MOB4, MRPL11, MRPL52, MSI2, MT2A, MTIF2, MTRF1, MYLK3, NDUFB1, NFKBIZ, NID2, NIPBL, NKAIN2, NOL4, NOLC1, NPAS3, NPTX1, NR2F2, NR3C1, NR3C2, NRF1, NT5DC2, NUDT15, OLIG1, OPCML, PAFAH2, PAX2, PAX3, PCDH18, PCSK5, PDE4DIP, PDRG1, PITRM1, PLA2G3, PLCE1, PML, POMC, PPFIBP1, PPP2CA, PRKAG1, PRKAG3, PRKCZ, PRKG2, PRX, PSTK, RAPH1, RASGEF1B, RCSD1, RNF103, RNPC3, ROBO1, RPL31, RSPO2, RXFP2, SCN9A, SCPEP1, SDAD1, SEMA6A, SENP5, SENP7, SGCD, SH2D5, SLC22A13, SLC22A15, SLC35F5, SLC39A7, SLC5A1, SLC6A1, SMC4, SMG6, SMYD2, SNAP29, SNCG, SNRPD1, SOX2, SPATA21, SRP72, SRRM2, STARD6, STC2, STK10, SYNJ2, TCTN1, TCTN3, TEX14, TFCP2L1, THBS2, THUMPD1, THYN1, TMEM182, TMEM71, TNKS2, TP53BP1, TTC21B, TXN2, TYRP1, URB2, VPS26B, WDR90, WIPF3, WWC1, XPC, XPO6, ZC3H3, ZNF622, ZZEF1

Column: 427_2023_709_MOESM3_ESM.xlsx-ChEA_analysis-Unnamed_11
Genes (226): ABAT, ACAD8, ACMSD, ACOX2, ACSF3, ADAMTS13, ADRB2, AKAP1, ALDH1L2, AMBRA1, ANK1, APEH, ARB2A, ARID1B, ARID3B, ASAP1, ASIP, ATXN7L1, BAG5, BMP15, BRAF, BRCA1, BTAF1, C8B, CACNA1C, CASP7, CAST, CDH1, CDH6, CDK5RAP1, CDRT4, CEP68, CETN3, CHD7, CKB, CLK3, COIL, COQ10B, COX4I2, CROCC, CSPP1, CTTN, CUL1, CUX2, CYP1A1, CYP26A1, DACT1, DBI, DCST1, DLGAP1, EDC3, EDNRB, EEA1, EHBP1L1, EIF2S2, ELF2, ERBB4, ETV4, F9, FABP5, FAM107B, FBXL22, FBXO28, FGF4, FGF5, FGF8, FGFBP3, FHL1, FOXI1, FRMD6, GLRA1, GNAT3, GNG10, GNPTAB, GOLGA1, GPATCH8, GPR174, GRHL3, GRIK2, GRIK3, HAS2, HEPH, HERC2, HMMR, HS6ST2, HSPA13, HSPD1, HSPE1, HTR4, IGHMBP2, IKZF1, IMMP2L, INHBC, IPO4, IQCB1, ISG15, JMJD1C, JPH3, JRKL, KCNK10, KDM6B, KDR, KIAA1549, KIT, KYNU, LAMC2, LCLAT1, LIAS, LIMD1, LRRC32, LYST, MAGOH, MAP3K4, MC2R, MC4R, METTL8, MIER3, MMP16, MRPL11, MRPL52, MSI2, MT2A, MTIF2, MTRF1, MYLK3, NCAPG, NFKBIZ, NID2, NIPA2, NIPBL, NOLC1, NPAS3, NPTX1, NR3C1, NR3C2, NRF1, NRXN1, OMA1, PAFAH2, PARVG, PAX3, PCDHA1, PCSK5, PDE4D, PDE4DIP, PITRM1, PLCE1, PLEKHH1, PML, POLI, PPARD, PPM1D, PRKAG1, PRKAG3, PRKG2, PRX, PSMB7, PSPH, PSTK, RAPH1, RASGEF1B, RCSD1, RHPN1, RNPC3, ROBO1, RPL31, RSL1D1, RSPO2, RXFP2, SCPEP1, SEC63, SENP7, SETBP1, SETMAR, SGCD, SH2D5, SH3GL2, SIAE, SKA2, SKI, SLC22A13, SLC22A15, SLC35F5, SLC39A7, SLC39A8, SLC5A1, SLC67A1, SLC6A1, SLC6A17, SMC4, SMG6, SNAP29, SNRPD1, SOX2, SOX6, SOX9, SPTAN1, SREBF1, SRP72, SRRM2, STAB1, STC2, STK10, STS, TBXAS1, TCOF1, TCTN1, TCTN3, TEKT3, TFCP2L1, THBS2, THUMPD1, THYN1, TLX3, TMEM182, TRA2B, TRPM1, TXN2, TYK2, VPS26B, VRK1, WDR90, WIPF3, XPO6, YWHAH, ZC3H3
